Gene lists read by software from the paper's tables and supplementary files (Rummagene). Names were converted to human gene symbols, whatever the organism studied; row order is not kept.

Genes (198): ACSL1, ADAR, AGT, AIM2, APOBEC3B, APOBEC3G, APOL3, ATF3, ATF5, BAG1, BARD1, BCL7B, BLVRA, BRCA2, BST2, BUB1, C2, CACNA1A, CAD, CAMK2A, CASP1, CASP10, CASP5, CBR1, CCL13, CCL8, CCNA1, CCND2, CD2AP, CD38, CDC42EP1, CDK4, CDKN1A, CFB, CH25H, CHKA, CNTN6, COL3A1, CTSL, CXCL10, CXCL11, CXCL9, CYP2J2, DAB2, DEFB1, DLL1, DSC2, DUSP5, DUSP7, DYNLT1, DYSF, ECE1, EDN1, EIF2AK2, EIF2B1, ENPP2, EPB41, ETV4, F8, FAF1, FAS, FASLG, FGF1, FLNA, FTL, FUT4, GADD45B, GBP1, GBP2, GCH1, GCNT1, GLB1, GLS, GMPR, GPR161, GUK1, H2AC18, HBG2, HCAR3, HLA-DOA, HLA-DRB5, HS6ST1, HSP90AA1, IDO1, IFI16, IFI27, IFI35, IFI44, IFI44L, IFI6, IFIT1, IFITM1, IFITM2, IFITM3, IFRD1, IKBKG, IL15, IL15RA, IL1RN, IL6, INPPL1, IRF2, IRF7, ISG15, ISG20, ITIH2, JAK2, JUP, KCNA3, KIF20B, KLF6, KPNB1, KRT8, LAMP3, LAP3, LEPR, LGALS2, LGALS3BP, LGALS9, LMNB1, LMO2, LY6E, MAP2K5, MCL1, MED1, MGLL, MMP16, MNDA, MRPS15, MSR1, MX1, MX2, MYD88, NFE2L3, NMI, NR3C1, NUB1, OAS1, OAS2, OAS3, OSBPL1A, PALM2AKAP2, PDGFB, PDGFRL, PGGT1B, PKD2, PLSCR1, PMAIP1, PML, PRKRA, PSMB9, PTCH1, RET, RGS1, RGS6, RPS9, SAT1, SCARB2, SERPING1, SIT1, SLAMF1, SOCS1, SP100, SP140, SPIB, STAP1, STAT1, STAT2, STX11, SUPT3H, SYN2, TAF5L, TAP1, TAP2, TARBP1, TCN2, TFDP2, TGM1, TLR3, TLR7, TNFRSF11A, TNFSF10, TNK2, TOR1B, TRA2B, TRD, TRIM21, TRIM34, TRIM38, UBE2L6, UBE3A, UNC93B1, USP18, VAMP5, WARS1, WT1, XAF1, ZNG1A
Column: 42003_2019_382_MOESM4_ESM.xlsx-Supplementary_Data_16-Unnamed_5
Caption: collaborators was used to define the subtype of IFN in SLE patients (Supplementary Data **1**)  Supplementary Data 1–32

Genes (11): BRCA1, CD4, CD69, IFNG, IGL, KDELR2, LAG3, NKTR, PAX5, TBX21, TXK
Column: 42003_2019_382_MOESM4_ESM.xlsx-Supplementary_Data_16-Unnamed_6
Caption: collaborators was used to define the subtype of IFN in SLE patients (Supplementary Data **1**)  Supplementary Data 1–32

Genes (322): ACLY, ACSL1, ADAM19, ADAR, ADM, AFF3, AGT, AIM2, AKAP10, ALOX12, ALOX5, ANXA4, APOBEC3B, APOBEC3G, APOL3, ATF3, ATF5, ATM, BAG1, BAK1, BARD1, BCL11A, BCL7B, BGN, BLVRA, BLZF1, BRCA2, BST2, BUB1, C3AR1, CACNA1A, CAD, CALD1, CAMK2A, CAPN2, CASP1, CASP10, CASP5, CBR1, CCL13, CCL3L1, CCL4, CCL8, CCNA1, CCND2, CCR1, CCR5, CCRL2, CD163, CD164, CD2AP, CD38, CD59, CD72, CD86, CDK17, CDKN1A, CENPA, CENPE, CFB, CFLAR, CH25H, CHI3L2, CHKA, CISH, CKB, CNTN6, COL3A1, COX17, CSF2RB, CTSL, CXCL10, CXCL11, CXCL2, CXCL9, CYBB, CYP19A1, CYP2J2, DAB2, DEFA1, DEFB1, DHFR, DLL1, DMXL1, DNMT1, DRAP1, DSC2, DUSP5, DUSP7, DYNLT1, DYSF, E2F1, ECE1, EDN1, EGR1, EIF2AK2, EIF2B1, ELF1, ELF4, ENPP2, EPB41, ETV4, ETV6, F8, FAF1, FAS, FASLG, FBXW2, FCGR1A, FGF1, FLNA, FMR1, FPR2, FTL, FUT4, GADD45B, GBP1, GBP2, GCH1, GCNT1, GLS, GMPR, GPI, GPR161, GUK1, H2AC18, HBG2, HCAR3, HHEX, HK2, HLA-DOA, HS6ST1, HSP90AA1, HSPA1A, HSPA1L, IDO1, IFI16, IFI27, IFI35, IFI44, IFI6, IFIT1, IFITM1, IFITM2, IFITM3, IFRD1, IKBKG, IL15, IL15RA, IL18BP, IL18R1, IL1RN, IL6, IL7, INPP5D, INPPL1, IRF1, IRF2, IRF4, IRF7, IRF9, ISG15, ISG20, ITGAL, ITGAX, JAK2, JCHAIN, JUP, KCNA3, KCNMB1, KLF2, KLF6, KPNB1, KRT8, LAMP3, LANCL1, LAP3, LBR, LEPR, LGALS2, LGALS3BP, LGALS9, LGMN, LILRA1, LMNB1, LMO2, LTA, LTB4R, LY6E, LYN, MAP2K5, MAP3K8, MARCKS, MBNL1, MCL1, MED1, MEF2A, MGLL, MNDA, MRPS15, MS4A7, MSR1, MX1, MX2, MYD88, NAPSA, NCF1, NCOA2, NEBL, NEK4, NFE2L3, NMI, NOTCH1, NR3C1, NR4A3, NUB1, OAS1, OAS2, OAS3, PALM2AKAP2, PAX8, PDE4B, PDGFB, PDGFRL, PFKFB3, PFKP, PIM2, PKD2, PLEK, PLSCR1, PMAIP1, PML, PMS2, PPP2R2A, PRKAG1, PRKRA, PRKX, PSMB8, PSMB9, PTCH1, PTGER2, RALB, RASGRP1, RBBP6, RERE, RGS1, RGS6, RIN1, RIPK1, RIPK3, RIPOR2, RNF114, RPS6KA5, RPS9, RRBP1, SAT1, SCARB2, SDS, SELL, SERPIND1, SERPING1, SFTPB, SIDT2, SIT1, SLAMF1, SMO, SNX2, SOCS1, SOS1, SP100, SP140, SPIB, SPTA1, SPTLC2, SRRM2, SSB, STAP1, STAT1, STAT2, STX11, SUPT3H, TANK, TAP1, TAP2, TAPBP, TARBP1, TCN2, TFDP2, TFF1, TGM1, THY1, TLR1, TLR3, TLR7, TNFAIP2, TNFRSF11A, TNFSF10, TNK2, TOR1B, TRA2B, TRD, TRG, TRIM21, TRIM34, TRIM38, TSPAN15, UBE2L6, UBE3A, UBQLN2, UNC93B1, USP15, USP18, USP25, USPL1, UVRAG, VAMP5, WARS1, WIPF1, WT1, XAF1, ZNF107, ZNG1A
Column: 42003_2019_382_MOESM4_ESM.xlsx-Supplementary_Data_16-Unnamed_7
Caption: collaborators was used to define the subtype of IFN in SLE patients (Supplementary Data **1**)  Supplementary Data 1–32

Genes (8): BRCA1, CD4, CD69, IGL, KDELR2, LAG3, NKTR, TBX21
Column: 42003_2019_382_MOESM4_ESM.xlsx-Supplementary_Data_16-Unnamed_8
Caption: collaborators was used to define the subtype of IFN in SLE patients (Supplementary Data **1**)  Supplementary Data 1–32

Genes (256): ABCB10, ACLY, ACSL1, ADAR, ADM, AGT, AIM2, AKAP10, ALOX12, ANXA4, APOBEC3B, APOBEC3G, APOL3, ATF3, ATF5, ATM, BAG1, BARD1, BCL11A, BCL7B, BLVRA, BLZF1, BRCA2, BRD4, BST2, C3AR1, CAD, CALD1, CAMK2A, CAPN2, CASK, CASP1, CASP10, CASP5, CBR1, CCL13, CCL3L1, CCL7, CCL8, CCNA1, CCND2, CCR1, CCR5, CCR7, CCRL2, CD164, CD2AP, CD38, CD47, CD59, CDKN1A, CENPE, CFB, CFLAR, CHKA, CKB, CNTN6, COL3A1, CSF2RB, CTSL, CXCL10, CXCL11, CXCL9, CYBB, CYP19A1, CYP2J2, DEFB1, DLL1, DSC2, DUSP5, DUSP7, DYNLT1, DYSF, E2F1, ECE1, EDN1, EGR1, EIF2AK2, EIF2B1, ENPP2, EPB41, ERCC4, ETV4, ETV6, F8, FAF1, FAS, FASLG, FCER1G, FGF1, FGF13, FGL2, FLNA, FMR1, FTL, FUT4, GADD45B, GBP1, GBP2, GCH1, GCNT1, GLB1, GLS, GMPR, GPR161, GSTM5, GUK1, H2AC18, HBG2, HHEX, HLA-DOA, HS6ST1, HSP90AA1, HSPA1A, IDO1, IFI16, IFI27, IFI35, IFI44, IFI6, IFIT1, IFITM1, IFITM2, IFITM3, IFRD1, IKBKG, IL15, IL15RA, IL18R1, IL1RN, IL6, IL7, INPPL1, IRF1, IRF2, IRF7, IRF8, ISG15, ISG20, ITIH2, JAK2, JCHAIN, JUP, KCNA3, KIF20B, KLF6, KPNB1, KRT8, LAMP3, LAP3, LEPR, LGALS2, LGALS3BP, LGALS9, LMNB1, LMO2, LY6E, LYN, MAP2K5, MARCKS, MBNL1, MCL1, MED1, MEF2A, MGLL, MLF1, MMP16, MNDA, MRPS15, MS4A7, MSR1, MX1, MX2, MYD88, NCF1, NFE2L3, NMI, NPTX1, NR3C1, NUB1, OAS1, OAS2, OAS3, OSBPL1A, PALM2AKAP2, PAX8, PDGFB, PDGFRL, PKD2, PLEK, PLSCR1, PMAIP1, PML, PPP2R2A, PRKAG1, PRKRA, PSMB9, PTCH1, PTGER2, RALB, RBBP6, RERE, RGS1, RGS6, RPS6KA5, SAT1, SCARB2, SDS, SELL, SERPIND1, SERPING1, SFT2D2, SIT1, SLC30A4, SOCS1, SOS1, SP100, SP140, SPIB, SRRM2, STAP1, STAT1, STAT2, STX11, SUPT3H, TAP1, TAP2, TARBP1, TCN2, TFDP2, TFF1, TGM1, THY1, TLR3, TLR7, TNFAIP3, TNFRSF11A, TNFSF10, TNK2, TOR1B, TRA2B, TRD, TRIM21, TRIM34, TRIM38, UBE2C, UBE2L6, UNC93B1, USP18, USP25, WARS1, WIPF1, WT1, XAF1, ZNF107, ZNG1A
Column: 42003_2019_382_MOESM4_ESM.xlsx-Supplementary_Data_16-Unnamed_9
Caption: collaborators was used to define the subtype of IFN in SLE patients (Supplementary Data **1**)  Supplementary Data 1–32

Genes (7): BRCA1, CD4, CD69, IGL, KDELR2, LAG3, NKTR
Column: 42003_2019_382_MOESM4_ESM.xlsx-Supplementary_Data_16-Unnamed_10
Caption: collaborators was used to define the subtype of IFN in SLE patients (Supplementary Data **1**)  Supplementary Data 1–32

Genes (192): ACSL1, ADAR, AGT, AIM2, APOBEC3B, APOBEC3G, APOL3, ATF3, ATF5, BAG1, BARD1, BCL7B, BLVRA, BRCA2, BST2, CAD, CAMK2A, CASP1, CASP10, CASP5, CBR1, CCL13, CCL7, CCL8, CCNA1, CCND2, CD2AP, CD38, CDKN1A, CFB, CHKA, CNTN6, COL3A1, CTSL, CXCL10, CXCL11, CXCL9, CXCR2, CYP2J2, DEFB1, DLL1, DSC2, DUSP5, DUSP7, DYNLT1, DYSF, ECE1, EDN1, EIF2AK2, EIF2B1, EIF4ENIF1, ENPP2, EPB41, ETV4, F8, FAF1, FAS, FASLG, FGF1, FLNA, FOXO1, FTL, FUT4, GADD45B, GBP1, GBP2, GCH1, GCNT1, GLS, GMPR, GPR161, GUK1, H2AC18, HBG2, HLA-DOA, HS6ST1, HSP90AA1, IDO1, IFI16, IFI27, IFI35, IFI44, IFI6, IFIT1, IFIT5, IFITM1, IFITM2, IFITM3, IFRD1, IKBKG, IL15, IL15RA, IL1RN, IL6, INPPL1, IRF2, IRF7, ISG15, ISG20, JAK2, JUP, KCNA3, KIF20B, KLF6, KPNB1, KRT8, LAMP3, LAP3, LEPR, LGALS2, LGALS3BP, LGALS9, LGMN, LMNB1, LMO2, LY6E, MAP2K5, MCL1, MED1, MGLL, MNDA, MRPS15, MSR1, MX1, MX2, MYD88, NAMPT, NFE2L3, NMI, NR3C1, NUB1, NUPR1, OAS1, OAS2, OAS3, PALM2AKAP2, PATJ, PDGFB, PDGFRL, PKD2, PLSCR1, PMAIP1, PML, PRKRA, PSMB9, PTCH1, RBCK1, RGS1, RGS6, RTP4, SAT1, SCARB2, SERPING1, SIT1, SOCS1, SP100, SP110, SP140, SPIB, ST3GAL5, STAP1, STAT1, STAT2, STX11, SUPT3H, TAP1, TAP2, TARBP1, TCN2, TFDP2, TGM1, TLR3, TLR7, TNFRSF11A, TNFSF10, TNK2, TOR1B, TRA2B, TRD, TRIM21, TRIM22, TRIM34, TRIM38, UBA7, UBE2L6, UBE2S, UNC93B1, USP18, WARS1, WT1, XAF1, ZNG1A
Column: 42003_2019_382_MOESM4_ESM.xlsx-Supplementary_Data_16-Unnamed_11
Caption: collaborators was used to define the subtype of IFN in SLE patients (Supplementary Data **1**)  Supplementary Data 1–32

Genes (92): ACSL1, AIM2, ATF3, ATF5, BAG1, BLVRA, BST2, CASP1, CASP10, CASP5, CBR1, CCL7, CCL8, CDKN1A, CHKA, CTSL, CXCL10, CXCL11, CXCR2, DSC2, DUSP7, DYNLT1, DYSF, ECE1, EIF2AK2, F8, FLNA, FTL, FUT4, GADD45B, GBP1, GCH1, GMPR, IDO1, IFI16, IFI35, IFI6, IFIT1, IFIT5, IFITM2, IFITM3, IL15, IL15RA, IL1RN, IRF2, IRF7, JAK2, JUP, KRT8, LAP3, LGALS2, LGALS3BP, LGALS9, LMNB1, LMO2, LY6E, MCL1, MED1, MGLL, MNDA, MX1, MX2, MYD88, NAMPT, NFE2L3, NMI, OAS1, OAS2, OAS3, PDGFB, PLSCR1, PMAIP1, PML, SAT1, SCARB2, SERPING1, SP100, SP110, ST3GAL5, STAT2, STX11, TCN2, TLR7, TNFSF10, TOR1B, TRIM21, TRIM22, TRIM38, UBE2S, UNC93B1, WARS1, XAF1
Column: 42003_2019_382_MOESM4_ESM.xlsx-Supplementary_Data_30-Data_S30_IFN_Core_Signature_Transcript_Expression_for_DE_Analysis_of_Monocytes_T_cells_and_B_cells_to_each_other
Caption: collaborators was used to define the subtype of IFN in SLE patients (Supplementary Data **1**)  Supplementary Data 1–32

Genes (27): APOL3, BARD1, CAD, CCND2, CD38, DUSP5, FAS, FOXO1, GLS, HBG2, IFITM1, ISG20, KIF20B, KPNB1, LAMP3, LGMN, MAP2K5, PRKRA, PTCH1, RGS1, SIT1, SOCS1, SP140, STAP1, SUPT3H, TARBP1, TFDP2
Column: 42003_2019_382_MOESM4_ESM.xlsx-Supplementary_Data_30-Unnamed_2
Caption: collaborators was used to define the subtype of IFN in SLE patients (Supplementary Data **1**)  Supplementary Data 1–32

Genes (93): ACSL1, ATF3, ATF5, BCL7B, BLVRA, BST2, CASP1, CASP10, CASP5, CBR1, CCL7, CCL8, CDKN1A, CHKA, CTSL, CXCL10, CXCL11, CXCR2, DSC2, DUSP7, DYNLT1, DYSF, ECE1, EIF2AK2, F8, FAS, FLNA, FTL, FUT4, GADD45B, GBP1, GBP2, GCH1, GMPR, IDO1, IFI16, IFI44, IFI6, IFIT1, IFIT5, IFITM2, IFITM3, IL15, IL15RA, IL1RN, IRF7, ISG15, JAK2, JUP, KLF6, KRT8, LAP3, LGALS2, LGALS3BP, LGALS9, LMNB1, LMO2, LY6E, MCL1, MED1, MNDA, MX1, MX2, MYD88, NAMPT, NFE2L3, NMI, NR3C1, OAS1, OAS2, OAS3, PDGFB, PLSCR1, PMAIP1, PML, RTP4, SAT1, SCARB2, SERPING1, SP100, SP110, STAT1, STAT2, STX11, TCN2, TNFSF10, TOR1B, TRIM21, TRIM22, TRIM38, UNC93B1, WARS1, XAF1
Column: 42003_2019_382_MOESM4_ESM.xlsx-Supplementary_Data_30-Unnamed_6
Caption: collaborators was used to define the subtype of IFN in SLE patients (Supplementary Data **1**)  Supplementary Data 1–32

Genes (29): AIM2, APOBEC3B, BARD1, CAD, CCND2, CD38, DUSP5, EIF4ENIF1, FOXO1, GLS, HBG2, ISG20, KIF20B, KPNB1, LAMP3, LGMN, MAP2K5, MRPS15, PRKRA, PTCH1, RGS1, SIT1, SOCS1, SP140, SPIB, STAP1, SUPT3H, TARBP1, TFDP2
Column: 42003_2019_382_MOESM4_ESM.xlsx-Supplementary_Data_30-Unnamed_8
Caption: collaborators was used to define the subtype of IFN in SLE patients (Supplementary Data **1**)  Supplementary Data 1–32

Genes (22): BLVRA, CASP1, CCND2, CTSL, DUSP7, FAS, GBP1, GBP2, GCH1, IFITM1, KLF6, LAMP3, LGALS3BP, NFE2L3, OAS3, PKD2, PTCH1, RGS1, RTP4, SIT1, SUPT3H, TNFSF10
Column: 42003_2019_382_MOESM4_ESM.xlsx-Supplementary_Data_30-Unnamed_11
Caption: collaborators was used to define the subtype of IFN in SLE patients (Supplementary Data **1**)  Supplementary Data 1–32

Genes (29): ACSL1, AIM2, APOBEC3B, APOBEC3G, ATF5, BARD1, CD38, CDKN1A, CXCR2, GLS, IL15, JUP, KIF20B, LAP3, LGMN, LMNB1, LMO2, MGLL, MNDA, NAMPT, PMAIP1, SP140, SPIB, STAP1, TLR7, TRIM38, UBE2S, UNC93B1, WARS1
Column: 42003_2019_382_MOESM4_ESM.xlsx-Supplementary_Data_30-Unnamed_13
Caption: collaborators was used to define the subtype of IFN in SLE patients (Supplementary Data **1**)  Supplementary Data 1–32

Genes (8): IFI27, IFI44L, IFIH1, IFIT3, OASL, RSAD2, SPATS2L, USP18
Column: 42003_2019_382_MOESM4_ESM.xlsx-Supplementary_Data_31-Unnamed_3; 42003_2019_382_MOESM4_ESM.xlsx-Supplementary_Data_31-Unnamed_6
Caption: collaborators was used to define the subtype of IFN in SLE patients (Supplementary Data **1**)  Supplementary Data 1–32

Genes (411): ABCA1, ACOX1, ACSL1, ACSL3, ADAP2, ADAR, AGRN, AIM2, AIMP1, ALAS1, AMMECR1, APOBEC3G, APOL6, APOOL, ARAP2, ARHGAP15, ARHGAP26, ARHGEF3, ASH2L, ASXL2, ATG3, ATP10A, ATP5PF, ATP6V1E1, ATP8B4, ATXN7, AUH, B2M, BLVRA, BLZF1, BST2, C11orf24, C1GALT1, C3AR1, C6orf120, CAPN2, CASP1, CASP7, CAST, CBR1, CCDC90B, CCL2, CCL8, CCNH, CCR1, CD164, CD2AP, CD300A, CD53, CDC27, CDC40, CDC42EP3, CDKN1B, CDYL, CEPT1, CHMP2B, CHMP5, CISH, CLEC2B, CLK1, CLN5, CMTR1, CNIH4, CNP, COA1, COPB2, CRNKL1, CTSC, CTSL, CUL1, CUL5, CXCL10, CXCL11, CYLD, DAB2, DCP1A, DCTN6, DDX18, DDX60, DECR1, DENND1B, DLD, DMXL1, DNASE2, DPM1, DRAP1, DUSP7, DYNLT1, EED, EIF2AK2, EMC2, EML4, ENY2, EPHB2, ERGIC2, ETNK1, ETV7, EXT1, F5, FAM8A1, FANCL, FAS, FCGR3B, FCN1, FERRY3, FFAR2, FGD6, FMR1, FPR2, FRAT2, FUBP1, FXR1, FYCO1, GALNT3, GBP1, GBP2, GCH1, GCNT1, GLRX2, GMPR, GNPAT, GOSR1, GPR18, GPR65, GTPBP1, HBP1, HEG1, HELZ, HERC5, HERC6, HESX1, HEXB, HHEX, HLA-A, HLA-B, HLA-E, HLA-F, HLA-G, HNRNPA2B1, HPSE, HUS1, IDI1, IFI16, IFI27, IFI35, IFI44, IFI44L, IFI6, IFIH1, IFIT1, IFIT2, IFIT3, IFIT5, IFITM1, IFITM2, IFITM3, IFNGR2, IL15, IL15RA, IL1RN, IL6ST, INSIG2, IQGAP2, IRF7, IRF9, ISG15, ISG20, ITFG1, ITPR1, ITPR2, ITSN2, JUP, KAT2B, KBTBD2, KCNJ2, KDM6A, KLHL20, KLHL9, KMO, KPNB1, LAP3, LARP7, LCP2, LEPROTL1, LGALS3BP, LGALS9, LIPT1, LMO2, LPP, LY6E, LY96, LYN, MAK16, MAML1, MAP2K6, MARCHF1, MARCKS, MAX, MED21, MED7, METTL18, METTL5, MFAP1, MFAP3, MFN1, MMUT, MRPL16, MRPL19, MRPS22, MS4A4A, MSL2, MT1E, MT1F, MT1G, MT1H, MT1HL1, MT1X, MT2A, MTX2, MX1, MX2, MYD88, MYOF, N4BP1, NAPA, NAT1, NCK1, NDUFS1, NFE2, NFKB1, NGRN, NMI, NOC3L, NOL11, NPTN, NQO2, NRIP1, NT5C2, NUP54, OAS1, OAS2, OAS3, OASL, OSBPL1A, OXSR1, PAFAH1B1, PANX1, PARP12, PELO, PER2, PFDN2, PFKP, PHF11, PHF3, PHIP, PHTF2, PIGB, PLA2G4A, PLAAT4, PLAC8, PLAGL2, PLEKHF2, PLSCR1, PML, PNO1, POLB, POLI, PPM1D, PPP1R3D, PPP2R2A, PRDM10, PSMA3, PSMA4, PSMB8, PSMB9, PSMC2, PSMD1, PSME2, PTPN12, PTPRN2, PTPRO, PTTG1IP, PUDP, PUM1, RAB11A, RAB8A, RAB9A, RABGAP1L, RAP1B, RAPGEF2, RBM7, RBMS1, RBPJ, RC3H2, RHEB, RHOA, RIGI, RIN2, RIOK2, RIPOR2, RNASE1, RNASE4, RNF138, RNF146, RPS27, RRP15, RSAD2, RTCB, RTP4, S100A11, S100PBP, SAMD4A, SAMD9, SAMSN1, SAT1, SCFD1, SCO2, SEC22B, SERPING1, SFPQ, SH3GLB1, SHFL, SIGLEC1, SKAP2, SLC25A44, SLC30A1, SLC31A2, SLC36A1, SLFN12, SMC1A, SMCHD1, SNAPC3, SNRK, SP100, SP110, SP140L, SPATS2L, SPTLC2, SQOR, SRP19, SRP54, SSB, ST3GAL5, STAT1, STAT2, STOM, TAF1B, TANK, TAOK3, TAP1, TASOR2, TBC1D5, TBK1, TCF4, TCF7L2, TCN2, TDP2, TDRD7, TENT5A, TFEC, TFG, TIGAR, TIMP1, TLR2, TM2D3, TMCC1, TMED5, TMEM123, TMEM41B, TMEM70, TMPO, TNFSF10, TNS3, TOR1B, TRAF6, TRIM14, TRIM21, TRIM22, TRIM38, TRIM5, TRIP4, TSG101, TSLIG3A, TVP23B, UBE2J1, UBE2L6, UBE2N, UCHL3, USP18, USP25, UVRAG, VAMP5, VAV3, VDR, VRK2, WDR26, WDR41, WDR43, XAF1, XRCC4, YEATS2, YIPF4, YME1L1, ZBTB11, ZBTB20, ZC3HAV1, ZCCHC2, ZMYND8, ZNF322, ZNF350, ZNF45
Column: 42003_2019_382_MOESM4_ESM.xlsx-Supplementary_Data_32-Unnamed_1
Caption: collaborators was used to define the subtype of IFN in SLE patients (Supplementary Data **1**)  Supplementary Data 1–32

Genes (679): AARS1, ABCA1, ABCC1, ACOT13, ACOT7, ACOT9, ACP5, ACTA2, ADA, ADAR, ADGRE1, ADIPOR2, ADK, ADM, AEN, AGPS, AHR, AIFM1, AIM2, AIMP2, AK6, AKAP1, ALOX5, ALOX5AP, AMBRA1, ANXA5, APOBEC3A, APOL1, APOL3, ARHGEF3, ARID5B, ARMCX2, ARPC1A, ASB6, ASPM, ATAD2, ATF7IP, ATOX1, ATP1B3, ATP5MF, ATP6V1A, ATP6V1D, ATP6V1E1, ATP6V1H, B3GNT2, B4GALT5, BAG1, BAG4, BATF, BAZ1A, BCCIP, BCL2, BFAR, BHLHE40, BID, BIRC3, BLM, BLVRA, BTG3, BUD23, C12orf43, C1GALT1, C1GALT1C1, C1orf216, C21orf91, C3orf18, CASP1, CASP3, CASP4, CBX5, CCDC28A, CCDC69, CCNA2, CCNB1IP1, CCNB2, CCND2, CCR5, CCR9, CCT5, CD2AP, CD38, CD55, CD83, CDC123, CDC27, CDK12, CDK2AP1, CDK5, CDK7, CEBPG, CENPM, CENPU, CEP15, CEP70, CFAP298, CGGBP1, CHI3L2, CHMP1A, CHMP2A, CHMP4A, CHMP5, CHN1, CHP1, CHST11, CHST12, CHST7, CHUK, CINP, CISH, CKAP5, CKS2, CLK3, CLP1, CMTR1, CNDP2, CNP, COA3, COG7, COL6A3, COMMD3, COMMD9, COQ2, CORO1C, COX5A, COX5B, CPSF6, CRADD, CREM, CRIPT, CSF2RB, CSNK2A1, CSTF2, CSTPP1, CTDSP2, CTNNBL1, CTPS1, CTSH, CTSK, CXCR6, CYCS, DACT1, DBI, DCPS, DCTN6, DDB2, DDX60, DECR1, DEF8, DERL2, DGLUCY, DGUOK, DHTKD1, DHX58, DIPK1A, DNAJA1, DR1, DUSP4, DUSP5, DYNC1H1, EBP, ECI1, ECT2, EED, EIF2AK2, EIF2B2, EIF4E2, EMC3, EMC7, ENDOD1, ENTPD1, EPS8L2, ETF1, ETFB, ETNK1, ETS1, F5, FAM13A, FAM193A, FAM32A, FANCG, FANCI, FANCL, FAR2, FARS2, FAS, FBXL8, FBXO5, FCHSD2, FIBP, FLNB, FTSJ3, GADD45A, GART, GBP1, GCH1, GEMIN4, GFOD1, GINS2, GLB1, GLRX2, GLRX3, GLRX5, GMNN, GNA15, GNPDA1, GORASP1, GPHN, GPR171, GPX7, GRAMD2B, GRPEL1, GSTZ1, GTF2B, GTF2E2, GTF2H4, GTF2H5, H1-2, H2BC12, H2BC5, HACD1, HBB, HBG2, HDAC9, HDGFL3, HEATR6, HERC5, HERC6, HERPUD1, HEXIM1, HINFP, HK1, HLA-DMA, HMGB3, HNRNPCL1, HPRT1, HSBP1, HTATIP2, HTRA2, ICA1, ICMT, ICOS, IDH2, IDH3A, IDI1, IER3, IFI16, IFI27, IFI35, IFI44, IFI44L, IFI6, IFIH1, IFIT1, IFIT3, IFIT5, IFITM1, IFNGR2, IFT27, IKBKE, IL10RB, IL12RB2, IL15RA, IL18R1, IMMT, IMPDH1, INPP1, INSL3, INTS12, INTS7, IPO4, IRF7, IRS1, ISG15, ISG20, ITFG1, ITGB1BP1, ITIH4, ITPA, JAK2, JPT1, JUN, KEAP1, KHNYN, KIAA0040, KIF11, LAG3, LAGE3, LAMP2, LAMP3, LAMTOR2, LAMTOR5, LANCL2, LAP3, LARP4, LARP7, LCMT1, LEPROT, LGALS3BP, LILRA6, LIMK2, LMNB2, LRRC59, LSM2, LSM3, LTA, LXN, LY6E, LY96, LYST, MAD2L1BP, MAF, MARCHF3, MCM2, MCM3, MCM6, MCTS1, ME3, MED27, MED8, MELK, MEOX1, METTL22, MGST2, MICALL1, MICB, MIS18A, MOB1A, MPC2, MPHOSPH9, MR1, MRGBP, MRPL11, MRPL15, MRPL17, MRPL33, MRPL42, MRPL46, MRPL58, MRPS16, MRPS17, MRPS18A, MRPS18B, MRPS22, MRPS28, MRPS30, MRPS33, MRTO4, MT1F, MT1X, MT2A, MTCH2, MTHFD2, MX1, MX2, MYB, MYD88, N4BP1, NADK, NANS, NAPG, NAT1, NCAPG, NCF4, NDC1, NDC80, NDRG1, NDUFA6, NDUFA8, NDUFA9, NDUFB3, NDUFS1, NDUFS6, NELFE, NETO2, NFE2L3, NFKB1, NFKBIA, NFKBIE, NME1, NME7, NMI, NOP16, NPDC1, NQO2, NSFL1C, NTAQ1, NUBP1, NUDT1, NUDT21, NUP37, NUP93, NXT1, OAS1, OAS2, OAS3, OASL, OPTN, P2RX5, PAF1, PAICS, PAK1IP1, PARP12, PCCB, PCID2, PCK2, PCLAF, PCTP, PDCD5, PDCD6, PDE4B, PDIA5, PDIA6, PECR, PEX26, PFKP, PGAP1, PHF11, PHF21A, PIM1, PLA2G4C, PLPP1, PLSCR1, PMAIP1, POLB, POLDIP2, POLE2, POLR3K, POP4, POU2AF1, PPIE, PPIF, PPM1G, PPP1R16B, PRDX1, PRDX3, PRDX4, PRMT5, PRPS2, PSMA4, PSMA5, PSMA6, PSMA7, PSMB10, PSMB2, PSMB5, PSMB7, PSMB8, PSMB9, PSMC2, PSMD1, PSMD12, PSMD13, PSMD14, PSME1, PSMF1, PTGER2, PTPN1, PTPN4, PTRH2, PTTG1, PUDP, RAB11FIP1, RAB27A, RABGGTA, RAC1, RACGAP1, RALA, RASGRP3, RBBP8, RBM47, RBX1, REC8, RELB, RETREG3, REXO2, RFC2, RFC3, RFC4, RFC5, RFK, RFTN1, RFXANK, RGS1, RHEB, RIDA, RIGI, RMI1, RNASEH2A, RNF10, RNF115, RNF187, RPA3, RPE, RPP30, RPP40, RPUSD2, RRAS2, RRM1, RRM2, RRS1, RSAD2, RTCB, RTP4, RUVBL1, RUVBL2, RWDD2B, SAMD9, SAMHD1, SAP30BP, SAP30L, SAT1, SCO2, SEC14L1, SEC16A, SELP, SEMA3G, SFT2D2, SFXN1, SGK1, SH2D2A, SIRT5, SKAP2, SLC1A4, SLC3A2, SLC61A1, SLC7A5, SLC9A8, SMAP1, SMARCA4, SMC2, SMC4, SMC6, SMCHD1, SNRNP25, SNRPB2, SNRPC, SNRPD1, SOCS2, SP100, SP110, SP140, SP140L, SPATS2L, SPDL1, SPTLC2, SQOR, SRSF4, SSBP1, STARD7, STAT1, STIL, STMN1, STOML1, STOML2, STX4, STX8, STYXL1, SUB1, SULT1B1, SUSD4, SYT11, TACO1, TAF12, TALDO1, TANK, TAP1, TARBP1, TARS2, TASL, TBC1D1, TBK1, TCEAL9, TCOF1, TDRD7, TEFM, TENT5A, TENT5C, TFDP1, TFIP11, TFPT, TFRC, THADA, THG1L, THOC5, TIGAR, TIMM13, TIMM23, TIMM8B, TINF2, TIPARP, TIPIN, TJP2, TLR5, TLR7, TMEM140, TMEM185B, TMEM186, TMEM62, TMT1A, TMX2, TNFRSF1B, TNFSF10, TNFSF8, TNIP1, TNIP2, TOE1, TOP2A, TOR4A, TOX, TRAFD1, TRAK2, TRANK1, TRAPPC3, TRAT1, TRIAP1, TRIB1, TRIM14, TRIM21, TRIM22, TRIM26, TRIM38, TRIP6, TSPYL5, TSR3, TST, TTF1, TTI2, TUBA1C, TUBB2A, TUBB4B, TUBG1, TULP4, TXLNA, TXN, TYMS, UAP1L1, UBAP2, UBE2L6, UBFD1, UBL4A, UBQLN2, UBR2, UBXN2B, UCHL3, UCK2, UPP1, USP15, USP46, USP6NL, UTP11, UTP3, VAV3, VMP1, VRK1, VRK2, WARS1, WASHC3, WBP1L, WDR7, WSB2, XAF1, XRCC4, YARS1, YBX3, YEATS2, YIF1A, YLPM1, ZBP1, ZBTB24, ZC2HC1A, ZCCHC2, ZDHHC4, ZMIZ1, ZNF593, ZNF672, ZNHIT1, ZPR1, ZWILCH, ZWINT
Column: 42003_2019_382_MOESM4_ESM.xlsx-Supplementary_Data_32-Unnamed_5
Caption: collaborators was used to define the subtype of IFN in SLE patients (Supplementary Data **1**)  Supplementary Data 1–32

Genes (1105): AACS, AARS1, AASDHPPT, ACADM, ACAT1, ACAT2, ACBD3, ACOT13, ACP1, ACP2, ACTA2, ACTL6A, ACTMAP, ACVR1, ADA, ADAM9, ADAR, ADI1, ADIPOR1, ADM, ADSL, AGA, AGK, AGPS, AHCY, AIFM1, AIM2, AIMP2, AK6, ALDH18A1, ALDH3A2, ALG5, ALG8, ALG9, ANAPC10, ANAPC15, ANAPC5, ANP32E, ANXA2, ANXA5, APOBEC3A, APOBEC3B, APOBEC3G, APOL1, AQP3, ARF1, ARF4, ARFGAP3, ARID3A, ARL1, ARMCX3, ARPC1A, ARPC5L, ARPP19, ASCC1, ASCC3, ASPM, ATAD2, ATG4A, ATG5, ATIC, ATOX1, ATP1A1, ATP1B3, ATP5F1A, ATP5F1C, ATP5MC1, ATP5MC3, ATP5ME, ATP5MF, ATP5PF, ATP6V0B, ATP6V1D, ATXN1, AURKA, AURKB, AVEN, AZIN1, B4GALT3, B4GALT5, BAG1, BAG2, BARD1, BCAR3, BCCIP, BET1, BHLHE41, BID, BIK, BLM, BLMH, BLVRA, BORA, BPGM, BST2, BTG3, BUB1, BUB1B, BUB3, BUD23, BZW2, C11orf24, C1GALT1, C1GALT1C1, C21orf91, C9orf40, CALM3, CALR, CALU, CANX, CAPN2, CAPRIN1, CAPZA2, CASP3, CASP6, CASP7, CAV1, CBX5, CCDC51, CCDC6, CCDC86, CCNA2, CCNB1, CCNB2, CCNC, CCNE1, CCR2, CCT8, CD164, CD27, CD320, CD38, CD58, CD59, CD63, CD9, CD99, CDC20, CDC27, CDC50A, CDC6, CDC73, CDCA3, CDCA4, CDK1, CDK14, CDK17, CDK2AP1, CDK2AP2, CDK4, CDK5, CDKN1A, CDKN3, CDR2, CDS2, CDV3, CEBPG, CENPE, CENPM, CENPN, CENPU, CEP15, CEP55, CEP72, CEP76, CERK, CETN2, CFDP1, CFLAR, CHCHD2, CHCHD3, CHEK1, CHMP2A, CHMP5, CHST11, CHST12, CHST15, CHST2, CHUK, CIAPIN1, CINP, CITED2, CKAP2, CKAP4, CKAP5, CKLF, CKS2, CLCC1, CLDND1, CLEC2D, CLIC4, CLINT1, CMC2, CNKSR1, CNP, CNPY2, COA3, COBLL1, COMMD3, COMMD8, COPB2, COPE, COPG1, COPS3, COPS4, COQ10B, COQ2, COQ3, CORO1C, COX5A, COX7A2, COX7B, COX8A, CPOX, CRADD, CREB3, CREB3L2, CREG1, CRELD2, CRIPT, CRYZ, CSE1L, CSF2RB, CSNK2A1, CSRP1, CSTF1, CSTF2, CSTF3, CTBS, CTDSP2, CTSC, CUTC, CYB5B, CYB5R4, CYCS, CYP51A1, CYRIA, CYTIP, DAAM1, DAD1, DBI, DCPH1, DCPS, DCTN6, DDOST, DDX1, DDX10, DDX19A, DDX3X, DDX60, DECR1, DENND1B, DERL1, DERL2, DHRS9, DIPK1A, DLAT, DLD, DLGAP5, DNAJA2, DNAJB9, DNAJC1, DNAJC15, DNAJC3, DNM1L, DONSON, DPAGT1, DPYSL2, DR1, DRC9, DSTN, DTL, DTYMK, DUSP5, DYNLL1, EAF2, EBNA1BP2, EBP, ECT2, EDEM2, EHD4, EIF2AK2, EIF2B1, EIF2B2, EIF2B3, EIF3A, EIF3J, EIF4E2, EIF5B, ELAC2, ELAVL1, ELL2, ELMO1, ELOC, ELP3, EMC2, EMC3, EMC7, EMC8, EMC9, ENO1, ENOPH1, ENTPD1, EPRS1, ERAP1, ERGIC2, ERGIC3, ERH, ERO1A, ETFA, ETFDH, ETNK1, EXOSC2, EXOSC9, EZH2, FA2H, FAF1, FAHD2A, FANCG, FANCI, FAR2, FARS2, FARSA, FAS, FASTKD1, FASTKD2, FASTKD5, FBXO46, FBXO5, FBXW7, FDX1, FEN1, FERRY3, FGL2, FH, FKBP11, FKBP2, FNDC3B, FOCAD, FOXK2, FTSJ1, FUBP1, FUT8, FXN, G3BP1, G3BP2, GABARAPL2, GABPA, GABPB1, GADD45A, GALK2, GALNT1, GANAB, GAPDH, GART, GATB, GCFC2, GCLC, GCLM, GDE1, GET1, GFI1, GFPT1, GGH, GHITM, GIGYF2, GINS1, GINS2, GLA, GLDC, GLRX2, GLRX3, GLT8D1, GMDS, GMNN, GMPPA, GMPPB, GNL3, GNPDA1, GOLPH3, GOLPH3L, GOLT1B, GORASP2, GOT1, GOT2, GPN2, GPN3, GPRC5D, GRB2, GRPEL1, GSPT1, GSTZ1, GTF2E2, GTPBP8, GUF1, GYG1, H1-2, H2AX, H2AZ1, H2BC21, H2BC9, H4C3, HACD3, HARS1, HAT1, HBS1L, HCCS, HDAC2, HDLBP, HERC5, HERC6, HERPUD1, HIBCH, HJURP, HMBS, HMGB2, HMGB3, HMMR, HPRT1, HS2ST1, HSD17B10, HSD17B12, HSD17B8, HSP90B1, HSPA13, HSPA4, HSPA5, HSPH1, HYOU1, IDH2, IDH3A, IFI27, IFI35, IFI44, IFI44L, IFI6, IFIH1, IFIT1, IFIT3, IFITM1, IFT25, IL12A, IL6R, ILF2, IMP4, ING2, INPP1, INPP4A, INTS12, INTS6, INTS7, IQGAP2, IRAG2, IRF4, IRF7, ISG15, ISG20, ISOC1, ISOC2, ITCH, ITFG1, ITGA4, ITGB3BP, ITM2C, JAK2, JCHAIN, JPT1, KCMF1, KDELR2, KEAP1, KIF11, KIF14, KIF18B, KIF20B, KIF2C, KIF3B, KIFAP3, KLF10, KLF8, KLHL7, KPNA2, LAMP2, LAMTOR2, LANCL2, LAP3, LARP4, LAX1, LCMT1, LDAH, LDHB, LGALS1, LGALS3, LGMN, LIMS1, LITAF, LMAN2, LRRC59, LSM1, LSM2, LSM3, LSM5, LXN, LY96, LYPLA1, M6PR, MACIR, MACO1, MAD2L1, MAD2L1BP, MAGED1, MAGEH1, MAGOH, MAGT1, MAN1A1, MAN2A1, MANEA, MANF, MAP2K6, MAPK6, MAPRE1, MBIP, MCCC2, MCFD2, MCM2, MCM3, MCM4, MCM5, MCM6, MCM7, MCTP2, MCTS1, MCUR1, ME2, MELK, METTL1, METTL5, MFAP1, MGLL, MGST2, MIF, MIS18A, MKI67, MLEC, MOB1A, MPC1, MPC2, MPDU1, MPHOSPH6, MPHOSPH9, MR1, MREG, MRPL11, MRPL12, MRPL13, MRPL15, MRPL17, MRPL19, MRPL22, MRPL23, MRPL3, MRPL39, MRPL40, MRPL42, MRPL44, MRPL57, MRPS15, MRPS16, MRPS18A, MRPS2, MRPS22, MRPS28, MRPS31, MRPS33, MRPS35, MRPS7, MRTO4, MSH6, MTCH2, MTDH, MTHFD1, MTHFD2, MTMR12, MTRR, MX1, MYB, MYBL2, MYDGF, MYO1D, MYO5A, MZB1, NAA35, NAMPT, NANS, NAPG, NBN, NCAPD2, NCAPD3, NCAPG, NCAPG2, NDC1, NDC80, NDUFA13, NDUFA6, NDUFA8, NDUFA9, NDUFAB1, NDUFAF1, NDUFAF4, NDUFB6, NDUFB7, NDUFS1, NDUFS3, NDUFS5, NDUFS6, NDUFS7, NEK3, NET1, NEU1, NFIL3, NFU1, NHERF1, NIBAN1, NINJ2, NLRP2, NMD3, NME1, NME7, NMI, NMRK1, NOD2, NOP16, NPM1, NQO2, NRAS, NRDC, NSL1, NT5DC2, NTAN1, NTAQ1, NTHL1, NUCB2, NUDT21, NUDT4, NUP37, NUSAP1, NXPE3, OAS1, OAS2, OAS3, OASL, OAT, ODR4, OGDH, OGT, OIP5, ORC2, ORC6, ORMDL2, OSBPL3, P2RX4, P4HB, PAAF1, PABPC4, PAICS, PAPSS1, PARL, PARM1, PARP2, PBK, PCCA, PCCB, PCLAF, PCNA, PCTP, PDCD5, PDE6D, PDHB, PDHX, PDIA3, PDIA4, PDIA5, PDIA6, PDK1, PDXDC1, PDXK, PEBP1, PELI1, PELO, PERP, PEX2, PFDN2, PGK1, PGRMC1, PHTF1, PICALM, PIGF, PIGK, PIK3CG, PIM2, PLAAT2, PLAAT3, PLIN2, PLOD1, PLSCR1, PMM2, PNO1, POLA1, POLB, POLD3, POLE2, POLE3, POLR2D, POLR2K, POMP, POP4, POP7, PPA1, PPAT, PPCDC, PPIB, PPP1R2, PPP6C, PRC1, PRDM1, PRDX1, PRDX2, PRDX3, PRDX4, PREB, PRIM1, PRKAG2, PRKAR1A, PRKCD, PRKCI, PRMT2IP, PRMT3, PRMT5, PRORP, PRPF4, PRPS2, PSAT1, PSMA2, PSMA3, PSMA5, PSMA6, PSMA7, PSMB2, PSMB3, PSMB5, PSMB6, PSMB7, PSMB9, PSMC3, PSMC3IP, PSMD1, PSMD10, PSMD12, PSMD13, PSMD14, PSMD2, PSMD5, PSMD7, PSMD8, PSME1, PSMG1, PSPH, PTP4A1, PTPN22, PTRH2, PTS, PTTG1, PUDP, PUS3, PUS7, QDPR, QPCT, R3HDM1, RAB1A, RAB27A, RAB30, RAB31, RAB40B, RAB5A, RABAC1, RABEPK, RACGAP1, RAD1, RAD17, RAD23B, RAD51AP1, RAD51C, RALA, RAP1A, RARS1, RBBP8, RBM28, RBM47, RCBTB2, RCC1, REXO2, RFC2, RFC3, RFC4, RFC5, RGCC, RGS13, RHEB, RHOB, RHOQ, RIDA, RIF1, RIOK2, RIT1, RMDN1, RMND1, RNASEH2A, RNF11, RNF115, RPA3, RPE, RPN1, RPN2, RPP30, RPP40, RPRD1A, RRBP1, RRM1, RRM2, RSAD2, RSRC1, RSU1, RTCA, RTN3, RTP4, RUVBL1, RUVBL2, S100A10, SAC3D1, SAE1, SAMHD1, SAMM50, SAR1B, SAT1, SCAMP2, SCO2, SCP2, SDF2L1, SDHB, SDHD, SEC13, SEC14L1, SEC23B, SEC24A, SEC24D, SEC61A1, SEC61B, SEC61G, SELENOT, SELPLG, SEMA4A, SERBP1, SERP1, SFT2D2, SGK1, SHCBP1, SIL1, SKA1, SKIC8, SLAMF1, SLAMF7, SLBP, SLC1A4, SLC25A12, SLC25A16, SLC25A20, SLC25A46, SLC2A5, SLC30A5, SLC33A1, SLC35B1, SLC35F2, SLC39A14, SLC39A8, SLC3A2, SLC7A5, SLCO3A1, SLCO4A1, SLFN12, SLIRP, SMAP1, SMC2, SMC4, SMCHD1, SMCO4, SNAP29, SND1, SNF8, SNRPD1, SNRPF, SNX4, SOAT1, SOD2, SOS1, SPAG1, SPAG5, SPATS2, SPC25, SPCS1, SPCS3, SPDL1, SPTSSA, SQLE, SQOR, SRGN, SRM, SRP54, SRP72, SRPK1, SRPRB, SRRD, SS18, SSBP1, SSPN, SSR1, SSR4, ST6GALNAC4, STARD5, STAT1, STEEP1, STIL, STIP1, STK17B, STK38L, STMN1, STOML2, STRAP, STT3A, SUB1, SUCLA2, SUCLG2, SUMO4, SYNCRIP, TACO1, TAF9, TALDO1, TAP1, TARS1, TBC1D1, TBC1D15, TBL2, TBX21, TCP1, TDRD7, TENT5C, TESC, TEX2, TEX30, TFDP1, TFEC, TFG, TFRC, THAP1, THEMIS2, THG1L, THOC5, TIGAR, TIMCC, TIMM10, TIMM13, TIMM17A, TIMM23, TIMM8B, TIMP2, TIPIN, TK1, TLE3, TM9SF1, TM9SF2, TM9SF3, TMA16, TMCO1, TMED10, TMED2, TMED5, TMED7, TMED9, TMEM106C, TMEM126B, TMEM135, TMEM165, TMEM184B, TMEM208, TMEM258, TMEM33, TMEM39A, TMEM50B, TMEM70, TMX1, TMX2, TNFRSF17, TNFSF10, TOMM22, TOP1, TOP2A, TOPORS, TOR3A, TP53I3, TPGS2, TPI1, TPP2, TPRKB, TPST2, TPX2, TRA2A, TRAM1, TRAM2, TRAP1, TRAPPC2L, TRIB1, TRIM26, TRIP13, TSG101, TSLIG3A, TSR1, TST, TTC1, TTC33, TTI2, TTK, TUBA1B, TUBA1C, TUBB, TUBB4B, TUBG1, TUBGCP4, TXLNA, TXN, TXNDC15, TXNDC9, TXNRD1, TYMS, UAP1, UBA5, UBAP2, UBE2A, UBE2C, UBE2G1, UBE2J1, UBE2K, UBE2L6, UBE2N, UBE2V2, UBFD1, UBR7, UBXN4, UBXN8, UCHL3, UCHL5, UCK2, UFD1, UFL1, UFSP2, UGDH, UGGT1, UQCC1, UQCRC2, UQCRQ, USO1, USP14, UTP11, VCP, VDAC3, VDR, VMP1, VRK1, VRK2, VTI1B, WARS1, WDR1, WDR12, WDR41, WEE1, WIPI1, XAF1, XBP1, XPOT, XRCC4, YARS1, YIPF1, YIPF5, YRDC, YWHAE, YWHAH, ZBED4, ZBP1, ZBTB32, ZDHHC3, ZDHHC4, ZMIZ1, ZMPSTE24, ZNF593, ZPR1, ZW10, ZWILCH, ZWINT
Column: 42003_2019_382_MOESM4_ESM.xlsx-Supplementary_Data_32-Unnamed_9
Caption: collaborators was used to define the subtype of IFN in SLE patients (Supplementary Data **1**)  Supplementary Data 1–32

Paper: PMC6478921 (part 2 of 2)
